Paper: PMC7069578
Gene lists read by software from the paper's tables and supplementary files (Rummagene). Names were converted to human gene symbols, whatever the organism studied; row order is not kept.

Column: ccid-13-215.nxml--Gene
Caption: skin, with evident further reduction in darker skin types of Indian and African origin (**Table 2**)  Single Nucleotide Polymorphism (SNP) and Changes in Gene Expression Affecting Melanogenic Traits in Different Skin TypesMelanin synthesisMC1ROrientalMITFIRF4GSSGGT7RALYEIF2S2EIF6ASIPATRNDRD2TYRIndianTYRP1AfricanTYRP2/DCTMelanocyte biogenesis and survivalITCHUQCCPROCRKITLGEDABNC2EGFRADAM17ADAMTS20DDB1HERC2SMARCA2VLDLRMelanosome biogenesis and traffickingEDEM2DTNBP1MAP1LC3EXOC2MYO5ALYSTSLC24A4SLC45A2/MATPOCA2SLC24A5MFSD12SNX13TMEM38
Genes (36): ADAM17, ADAMTS20, ASIP, ATRN, BNC2, DDB1, DRD2, DTNBP1, EDA, EDEM2, EGFR, EIF2S2, EIF6, EXOC2, GGT7, GSS, HERC2, IRF4, ITCH, KITLG, LYST, MC1R, MFSD12, MITF, MYO5A, OCA2, PROCR, RALY, SLC24A4, SLC24A5, SMARCA2, SNX13, TYR, TYRP1, UQCC1, VLDLR
